Source: Rummagene, which extracts columns of genes from supplementary tables. Genes are given as human symbols even where the study used another organism, and not in the table's order.

Genes (10): IGF1, NOS3, IRS1, TAFA2, PPARG, KCNQ1, BCL2, RYR2, TCF7L2, NAT2
Column: v1.xml-Table_1-Factor

Paper: PMC7187687
